Paper: PMC10000275 (part 3 of 4)
Source: Rummagene, which extracts columns of genes from supplementary tables. Genes are given as human symbols even where the study used another organism, and not in the table's order.

Column: AGM2-6-35-s006.xlsx-hsa-miR-206-target_ensembl
Caption: three age groups is in Figure S4 and corresponding targets are included in Table **S7**  Table S7  Click here for additional data file
Genes (2226): AADACL4, AAK1, ABCA1, ABCB7, ABCC10, ABCC5, ABCC9, ABCG5, ABHD12B, ABHD13, ABHD2, ABHD3, ABHD6, ABL2, ACADM, ACAP2, ACCSL, ACER2, ACOT13, ACRV1, ACSF2, ACSL3, ACSL6, ACTA2, ACTB, ACTL6A, ACTN1, ACTR3, ACVR1, ACVR2A, ACVR2B, ADAM10, ADAM11, ADAM12, ADAMTS2, ADAMTS5, ADAMTS6, ADAMTSL3, ADAR, ADCY1, ADCYAP1, ADGRA3, ADGRG4, ADGRL2, ADGRV1, ADK, ADPGK, ADSS2, AFF1, AFF3, AFF4, AGFG1, AGO1, AGO3, AGO4, AGPAT1, AHCTF1, AIF1L, AJUBA, AKAP11, AKAP12, AKAP13, AKAP4, AKIRIN1, ALCAM, ALG11, ALG2, ALPL, AMER1, AMER2, AMFR, AMMECR1L, AMOT, AMOTL2, AMPD1, AMPH, ANGEL2, ANKFY1, ANKIB1, ANKMY2, ANKRD13A, ANKRD13C, ANKRD17, ANKRD18A, ANKRD23, ANKRD29, ANKRD34B, ANKRD36, ANKRD52, ANKRD6, ANKS1B, ANO1, ANO4, ANP32B, ANP32E, ANTXR1, ANXA13, ANXA2, ANXA4, AOAH, AP1B1, AP1G1, AP1S1, AP1S2, AP2A1, AP3D1, AP3S1, API5, APOBEC3G, APOOL, APPBP2, APTX, ARAF, ARCN1, ARF1, ARF3, ARF4, ARF6, ARFGEF2, ARFIP1, ARG2, ARHGAP12, ARHGAP15, ARHGAP20, ARHGAP21, ARHGAP32, ARHGAP5, ARHGEF18, ARHGEF3, ARID1B, ARID2, ARIH1, ARK2C, ARL3, ARL8B, ARPC1A, ARPC3, ARPP19, ARRDC3, ASCC2, ASCL4, ASH1L, ASH2L, ASPH, ASPM, ASPN, ASRGL1, ASXL1, ASXL2, ASXL3, ASZ1, ATAD1, ATF1, ATF2, ATG13, ATG14, ATG3, ATG9B, ATL2, ATOSA, ATP11C, ATP1B1, ATP2B3, ATP2B4, ATP5F1A, ATP6V0C, ATP6V0D2, ATP6V1A, ATP6V1B2, ATP7A, ATR, ATRN, ATXN1, ATXN1L, ATXN7L3, AVIL, AVL9, AXDND1, AXL, AZIN1, BAAT, BACH1, BACH2, BAG4, BAIAP2, BAZ2B, BBIP1, BCL11A, BCL11B, BCL2L15, BCL2L2, BCL7A, BCL7B, BCLAF3, BCO1, BDNF, BET1, BHLHE22, BICD1, BICD2, BLCAP, BMF, BMP3, BMPR1B, BMPR2, BNC1, BNC2, BNIP3L, BOLL, BPNT1, BRAF, BRI3BP, BRIP1, BRIX1, BRWD3, BSCL2, BSN, BTAF1, BTBD8, C11orf65, C18orf63, C1GALT1, C2CD4B, C2CD5, C2orf68, C2orf69, C3orf70, C3orf80, C4orf33, C5orf22, C6orf120, C6orf62, C9orf152, C9orf40, CA12, CA8, CAAP1, CACNA1C, CACNB2, CACNB3, CADM4, CADPS, CAGE1, CALHM4, CALHM5, CALM1, CALM2, CALN1, CAMK1D, CAMK2D, CAMK2G, CAMKK2, CAP1, CAPN15, CAPRIN1, CAPZA1, CARF, CARMIL1, CASK, CASKIN2, CATSPERB, CAV2, CAVIN2, CBL, CBLB, CBX6, CBX8, CCDC121, CCDC141, CCDC146, CCDC149, CCDC170, CCDC32, CCDC59, CCDC6, CCDC80, CCDC88A, CCDC9B, CCER1, CCL2, CCNC, CCND1, CCND2, CCNG1, CCP110, CCSAP, CD164, CD28, CD2AP, CD37, CDC42, CDC42BPA, CDC42SE1, CDH2, CDK14, CDK17, CDK19, CDK4, CDK6, CDK9, CDKL5, CDKN2AIP, CDON, CEACAM1, CEBPZ, CELF4, CELF6, CELSR3, CENPP, CEP112, CEP152, CEP192, CEP350, CEP41, CEP44, CEP78, CEP95, CERS2, CERT1, CETN2, CFAP299, CFAP418, CFAP45, CFAP97, CGRRF1, CHAMP1, CHD2, CHD6, CHD9, CHKB, CHM, CHST11, CHST15, CHSY1, CHTOP, CITED2, CLASP2, CLCN3, CLEC12B, CLEC5A, CLK4, CLN5, CLOCK, CLP1, CLTC, CMAS, CMPK1, CNBP, CNDP1, CNN3, CNOT1, CNOT3, CNOT7, CNOT8, CNTN3, CNTN6, CNTNAP2, COG5, COIL, COL19A1, COL20A1, COL25A1, COL4A3, COL6A3, COMMD2, COMMD8, COPS2, COPS7B, CORIN, CORO1B, CORO1C, COX18, CPEB1, CPEB2, CPED1, CPLX2, CPSF2, CPSF6, CPSF7, CRACD, CRAMP1, CREB1, CREB5, CREBL2, CREM, CRIM1, CRISPLD2, CRK, CROT, CRX, CRYM, CSMD1, CSNK1D, CSNK1G1, CSNK1G3, CSNK2A2, CST9L, CSTA, CTBP2, CTBS, CTDSPL2, CTNND2, CTPS2, CTRL, CTTNBP2NL, CWC15, CWC27, CWF19L2, CXCL10, CXCL11, CXCL17, CXCL5, CXCL6, CXCR2, CXCR3, CXCR4, CXXC1, CXXC5, CYB5B, CYLD, CYP11B1, CYP3A5, CYP4B1, DAAM1, DACH1, DACH2, DAOA, DAP, DAZ1, DAZ2, DAZ3, DAZ4, DCAF12L1, DCAF8, DCP2, DCTN4, DCUN1D3, DDO, DDX17, DDX18, DDX3X, DDX3Y, DDX5, DDX55, DENND11, DENND1B, DEPTOR, DGKB, DGKE, DGKG, DGKH, DGKZ, DGUOK, DHRS3, DHRSX, DHX15, DHX36, DHX8, DIABLO, DICER1, DIO2, DIP2B, DIP2C, DIPK1A, DIXDC1, DKK1, DLC1, DLG1, DLG2, DLG3, DLG4, DLG5, DLGAP2, DLX1, DLX6, DMGDH, DMPK, DMRT2, DMXL2, DNAJB1, DNAJC11, DNAJC13, DNAJC21, DNAJC5, DNAJC6, DNAL1, DNASE2B, DOCK3, DOCK9, DOK6, DOLPP1, DONSON, DPH1, DRD1, DRP2, DST, DSTYK, DTNA, DTNB, DVL3, DYNAP, DYNC2LI1, DYNLRB1, DYRK2, DZIP1, E2F3, E2F5, E2F7, EAF1, EBAG9, EBF3, EBPL, ECM2, ECPAS, EDEM3, EDN1, EED, EEIG1, EEIG2, EFHD2, EFNA5, EFNB2, EGFR, EGR1, EHMT2, EID1, EIF1AD, EIF1AX, EIF2S3, EIF4E, EIF4E3, EIF4G2, EIF5A2, EIF6, ELAPOR2, ELF1, ELMO1, ELOA, ELOF1, ELOVL6, EML3, EML4, EMP1, EMSY, EMX2, ENSA, ENTPD1, ENY2, EP300, EP400, EPAS1, EPB41L1, EPB41L2, EPB41L3, EPB41L4B, EPC1, EPHA3, EPHA4, EPHA7, EPHB1, EPPIN, EPS8L1, ERAP2, ERBB4, ERC1, ETNK1, ETS1, ETV3, ETV6, EVA1C, EXOSC8, EYA4, F9, FAF2, FAIM, FAM107B, FAM13B, FAM13C, FAM149B1, FAM153A, FAM168A, FAM168B, FAM20B, FAM3C, FAM91A1, FAR2, FAT3, FBLN2, FBP1, FBRS, FBXL14, FBXO22, FBXO3, FBXO33, FBXO7, FBXW2, FBXW7, FCRL5, FER, FERRY3, FEZ1, FGD4, FGD6, FGF14, FGF17, FGFR2, FGL1, FIGN, FILIP1L, FIZ1, FKBP9, FLI1, FMN1, FMNL2, FN1, FNBP1L, FNDC3A, FNDC3B, FNIP2, FOSB, FOXA1, FOXN3, FOXP1, FOXP2, FPGT, FRAS1, FRK, FRMD4B, FRMPD3, FRMPD4, FRS2, FSBP, FSHR, FSIP1, FSTL1, FTH1, FTMT, FUBP1, FUBP3, FUT3, FUT8, FUT9, FYB1, FYCO1, FYN, FYTTD1, FZD7, G3BP1, G3BP2, G6PD, GABBR2, GABPB1, GABRA2, GABRP, GAD2, GADL1, GAK, GALNT1, GALNT15, GALNT4, GAN, GAS2L1, GATAD2A, GCFC2, GCH1, GCLC, GCSAML, GDAP1L1, GDF6, GEMIN8, GEN1, GFRA1, GGN, GH2, GIPC2, GIT1, GJA1, GLCCI1, GLCE, GLI3, GLIS2, GLMP, GLS, GLS2, GLYAT, GLYR1, GMFB, GMNC, GNA12, GNB1, GNE, GNG12, GNPDA2, GNPNAT1, GNPTAB, GNRHR, GOLGA7, GOLPH3, GOLPH3L, GORASP2, GOSR1, GPA33, GPAM, GPATCH1, GPATCH2L, GPC6, GPD2, GPR137C, GPR158, GPR3, GPR6, GPR83, GPR85, GPRASP1, GPRC5B, GPX5, GRAMD2B, GRHL3, GRIA3, GRIA4, GRIN2A, GRK6, GRM5, GRM7, GSAP, GSK3B, GTF2B, GTF2E1, GTF2IRD1, GTF3C1, GUCY1A1, GULP1, GXYLT1, GYPE, H3-3A, H3-3B, H3-5, HACD3, HACD4, HACE1, HAND2, HAO2, HARBI1, HAT1, HAVCR1, HBEGF, HBP1, HCAR1, HCK, HCN1, HCN2, HDAC4, HDAC9, HEATR5B, HELQ, HELZ, HELZ2, HEPACAM, HEYL, HGF, HHIP, HHLA2, HIC2, HIF1A, HIGD1A, HIGD1B, HIPK1, HIPK2, HIPK3, HIVEP2, HIVEP3, HLA-DQA1, HLA-G, HLTF, HMBOX1, HMCN1, HMGA2, HMGCR, HMGN1, HMGN3, HMGXB4, HNF4A, HNF4G, HNMT, HNRNPA1, HNRNPA1L2, HNRNPA3, HNRNPK, HNRNPL, HNRNPU, HOOK1, HOXA3, HOXA5, HOXB4, HOXB7, HOXB9, HOXC11, HOXC13, HP1BP3, HPS1, HPS3, HPS4, HS3ST3B1, HS6ST2, HSD17B11, HSD17B7, HSP90B1, HSPBAP1, HSPD1, HSPE1, HTR2C, HYCC1, HYCC2, ICE2, ID4, IFIT1, IFT20, IFT25, IFT52, IGF1, IGF1R, IGF2BP3, IGFBP5, IKBKB, IKZF2, IL10, IL1RAPL1, IL1RAPL2, IL21, IL3, IL33, IL5, IL6ST, ILF2, IMPACT, INHBA, INMT, INO80C, INO80D, INPP5A, INPP5F, INSM1, INTS2, INTS6, INTS6L, IP6K1, IP6K2, IPMK, IPO8, IPO9, IQSEC2, IRAG2, IRS2, ISL2, ISY1-RAB43, ITGA10, ITGB1, ITGB1BP1, ITGB3, ITGB3BP, ITGB6, ITK, ITPK1, ITPRIPL2, ITSN2, JAKMIP2, JARID2, JCAD, JMY, JOSD1, JPH2, JRK, JUND, KALRN, KANK1, KANK4, KARS1, KAT6A, KAT6B, KATNBL1, KCMF1, KCNA3, KCNA5, KCND2, KCND3, KCNIP3, KCNJ2, KCNK2, KCNMA1, KCNMB2, KCTD10, KCTD13, KCTD16, KCTD8, KDELR2, KDM2B, KDM4C, KDM5C, KHNYN, KHSRP, KIAA0040, KIAA0232, KIAA0825, KIAA1671, KIF2A, KIF3B, KIF3C, KLC1, KLC4, KLF12, KLF13, KLF15, KLF4, KLHDC7A, KLHDC8A, KLHL15, KLHL28, KLHL29, KLHL42, KLHL5, KLK10, KMT2A, KMT2C, KMT2E, KMT5B, KNOP1, KPNA1, KPNA3, KPNB1, KRAS, KRT77, KRT81, KSR2, KTN1, LACTB, LAGE3, LAMC2, LAMC3, LAMP2, LARP1B, LARP4, LARP7, LASP1, LATS1, LATS2, LCE2C, LCOR, LCP1, LDAH, LDLRAD3, LEF1, LEMD3, LETM1, LETMD1, LGI1, LGI2, LHFPL3, LHX9, LIFR, LIN54, LIN7C, LIPI, LIX1, LMBR1, LMO3, LMOD1, LNP1, LNX2, LOX, LPAR1, LPP, LRAT, LRATD1, LRBA, LRCH1, LRCH2, LRR1, LRRC1, LRRC26, LRRC36, LRRC37A2, LRRC57, LRRC59, LRRC8A, LRRFIP1, LRRTM3, LSM14A, LSMEM2, LUC7L3, LYLDT1, LYST, LYZ, LYZL6, MAB21L1, MAB21L2, MACIR, MACROD2, MAEL, MAF, MAGEA3, MAGI1, MAGI2, MAL2, MAML2, MAN1A1, MAN1C1, MAP1A, MAP2, MAP3K1, MAP3K13, MAP3K3, MAP4K2, MAP4K3, MAP6, MAPK1, MAPK3, MAPK9, MAPKBP1, MAPRE1, MARCKS, MARK1, MARVELD1, MAT2A, MATR3, MAX, MB21D2, MBLAC2, MBNL2, MBTD1, MBTPS1, MC2R, MCC, MCHR1, MCTP1, MEA1, MECOM, MECP2, MED1, MED14, MED26, MED31, MEF2A, MEIOC, MEIS1, MEOX2, MET, METTL21A, METTL9, MEX3C, MGAT4A, MGAT5, MICB, MICU1, MIDEAS, MIER1, MIMS2, MINDY2, MINK1, MIPOL1, MKRN1, MKX, MLLT3, MMD, MMD2, MMP16, MMP2, MMP8, MMRN1, MNT, MOG, MON2, MOSPD1, MOSPD2, MPLKIP, MPP7, MPPED2, MPZ, MPZL1, MR1, MRAP, MRAS, MRPL13, MRPL37, MRPL52, MRTFA, MRTFB, MS4A1, MSANTD2, MSRB3, MT1F, MT1G, MT1H, MTCL1, MTF1, MTHFD1, MTMR11, MTMR12, MTMR4, MTPN, MTREX, MTSS1, MTX1, MXD1, MXD4, MYB, MYCN, MYEF2, MYLK, MYO15A, MYO19, MYO1E, MYO6, MYO9A, MYO9B, MYOCD, MYT1L, NAA15, NAALADL2, NAB1, NADK, NALCN, NALF1, NALF2, NAMPT, NANP, NANS, NAP1L5, NAV3, NBEA, NBPF6, NCBP1, NCF4, NCK2, NCKAP1, NCOA1, NCOA3, NDEL1, NDFIP1, NDFIP2, NDNF, NDRG1, NDRG3, NDST1, NECAB1, NECAP1, NECAP2, NEDD4, NEDD4L, NEDD9, NEGR1, NELFCD, NET1, NETO1, NETO2, NEUROD1, NEUROD6, NEXMIF, NFASC, NFAT5, NFATC2, NFATC3, NGFR, NHSL3, NIBAN1, NICN1, NIN, NINJ1, NIPAL2, NIPBL, NKAPD1, NKX2-2, NLGN4Y, NLK, NLN, NME1-NME2, NME2, NMT1, NMT2, NNAT, NOC3L, NOL4, NOL4L, NOTCH2, NOTCH3, NOVA1, NPAS3, NPAS4, NPL, NPPC, NPTX1, NR1H3, NR1H4, NR2C1, NR3C1, NR4A2, NR4A3, NR5A2, NRAS, NRCAM, NRIP1, NRN1, NRP1, NRP2, NRXN3, NSD1, NSD2, NSD3, NSF, NSG1, NT5C2, NTNG1, NTRK2, NUCKS1, NUCLEOLIN, NUDT21, NUFIP1, NUMB, NUP50, NUP98, NUS1, NUTF2, NXF2, NXF2B, NXPE2, NXPH1, NXT2, OAS2, OAT, OBSL1, OCIAD1, ODAM, OGT, OLFML2A, ONECUT2, OR11L1, OR5V1, ORC6, ORMDL1, OSBP, OSBPL7, OSBPL8, OSTF1, OTUB2, OTUD1, OTUD4, OTUD5, OTUD7A, OTX2, OVOL1, OXCT1, PABIR3, PABPC1, PABPC1L2A, PABPC1L2B, PABPC3, PABPC4L, PACS2, PAFAH1B1, PAFAH1B2, PALB2, PALLD, PALS1, PAM, PAN3, PANK3, PAPOLG, PAPSS1, PAPSS2, PAQR5, PARK7, PARM1, PARP11, PARVA, PATL2, PAWR, PAX3, PAX5, PAX6, PAX7, PAXBP1, PBLD, PBX1, PCARE, PCBP1, PCBP2, PCDH1, PCDH17, PCDH7, PCDHB10, PCDHB13, PDCD10, PDCD4, PDE12, PDE4B, PDE6D, PDE7A, PDE8A, PDGFA, PDGFB, PDGFD, PDHA1, PDIK1L, PDK3, PDLIM2, PDLIM3, PDRG1, PDS5A, PEA15, PEAK1, PELI2, PER3, PEX26, PEX5L, PFDN1, PFKFB3, PFN2, PGAM1, PGAM4, PGBD2, PGD, PGM2, PGM5, PGR, PHAX, PHC2, PHC3, PHF11, PHF12, PHF14, PHF2, PHF20, PHF20L1, PHF24, PHF6, PHIP, PHKG2, PHLDA1, PHLPP2, PHTF2, PI15, PIAS3, PICALM, PIEZO2, PIGF, PIGK, PIGP, PIK3C2A, PIK3C2B, PIK3IP1, PIK3R3, PIM1, PINX1, PIP4K2B, PIP4K2C, PIP4P1, PIR, PIRT, PITX2, PKD2, PKD2L2, PKHD1, PKLR, PKN2, PKP2, PKP4, PLA2G4A, PLAG1, PLAGL2, PLCB1, PLCB4, PLCG1, PLEKHA1, PLEKHA7, PLEKHF2, PLEKHG1, PLEKHG2, PLEKHM1, PLEKHO2, PLGLB1, PLGLB2, PLN, PLPPR1, PLPPR4, PLXNA4, PNP, POC1B-GALNT4, PODXL, POF1B, POGK, POGLUT1, POLA1, POLDIP3, POLR2G, POLR2M, POLR3G, POP1, POTEF, POTEG, POTEI, POU2F2, POU2F3, PPARG, PPARGC1A, PPIB, PPM1D, PPM1G, PPM1L, PPP1CC, PPP1R12A, PPP1R36, PPP1R3B, PPP1R9A, PPP2R1B, PPP2R2A, PPP2R2B, PPP2R3A, PPP2R5A, PPP4R1, PPP4R2, PPRC1, PPTC7, PRCP, PRDM1, PRDM13, PRDM16, PRDM2, PRDM5, PREX1, PREX2, PRICKLE2, PRIM2, PRKACB, PRKCE, PRKCI, PRKX, PRLR, PRP4K, PRR14L, PRR23B, PRRC1, PRSS37, PSIP1, PSKH1, PSMA3, PSMA7, PSMG2, PTAR1, PTBP1, PTBP2, PTBP3, PTCD3, PTEN, PTGR3, PTK2B, PTMA, PTPN1, PTPN14, PTPN2, PTPN4, PTPRA, PTPRC, PTPRD, PTPRF, PTPRG, PTPRJ, PTPRK, PTPRN, PTPRN2, PTPRR, PTPRS, PTPRT, PUM2, PURB, PURG, PWP1, PWWP2A, PWWP3B, PXYLP1, PYGO2, QKI, RAB11FIP1, RAB18, RAB28, RAB2B, RAB3B, RAB3C, RAB3GAP1, RAB3IP, RAB43, RAB5A, RAB6A, RAB6C, RAB8A, RAB8B, RABEPK, RABGAP1L, RAD21, RAD54B, RAE1, RAI1, RALA, RALGAPA1, RALGAPB, RALGPS2, RAN, RANBP3L, RAP1A, RAP1B, RAPGEF1, RAPGEF2, RARB, RARG, RARRES1, RASA1, RASSF8, RAVER1, RBFOX1, RBM12, RBM20, RBM27, RBM39, RBM46, RBM47, RBMX, RBMXL1, RBP7, RBPMS, RC3H2, RCAN2, RCC2, RCOR3, RDX, REDIC1, RELCH, RELN, RERE, RETREG2, REV1, RFFL, RFLNB, RFWD3, RFX6, RGPD2, RGS22, RGS7, RGS8, RHOT1, RICTOR, RIMKLB, RIMOC1, RIMS1, RIMS2, RIMS4, RIT2, RLIG1, RLN1, RLN2, RMDN2, RMND5A, RND2, RNF111, RNF135, RNF138, RNF141, RNF145, RNF19A, RNF213, RNF38, RNF39, RNF40, RNF44, RNF8, RNGTT, ROBO2, ROCK1, RORA, ROS1, RP2, RPA1, RPE, RPL5, RPP21, RPTN, RRBP1, RSBN1, RSBN1L, RSPH3, RSPH4A, RSPO3, RTCB, RTKN2, RTL9, RTN3, RTN4IP1, RUMY1, RUMY2, RUMY3, RUMY4, RUNDC3B, RUNX1, RYBP, S100A7A, SACK1A, SAFB2, SALL2, SAMD12, SAMD13, SAMD4B, SAMD8, SAMSN1, SAMTOR, SAP30BP, SARNP, SAT1, SATB1, SATB2, SBK1, SBNO1, SBSPON, SCAF11, SCD, SCFD1, SCN3A, SCN4B, SDCBP, SDR42E1, SEC16B, SEC22B, SEC22C, SEC23B, SEC61A1, SEC62, SEC63, SELENOT, SEMA4G, SEMA5A, SEMA6D, SENP1, SEPTIN2, SEPTIN7, SEPTIN8, SERP1, SERPINA6, SERPINB9, SERPIND1, SESTD1, SETBP1, SETD5, SEZ6L, SF3B1, SFPQ, SFRP1, SFRP2, SFXN1, SGCD, SGIP1, SGK1, SGMS1, SGTB, SH3BGRL, SH3BGRL3, SH3D19, SH3GL1, SH3PXD2B, SH3TC2, SHANK2, SHPRH, SHROOM3, SHROOM4, SIKE1, SIRT4, SIX4, SKAP1, SKIC8, SKIDA1, SLAIN2, SLC10A7, SLC11A2, SLC12A2, SLC15A2, SLC16A2, SLC16A3, SLC16A6, SLC16A9, SLC17A3, SLC17A6, SLC17A7, SLC1A2, SLC1A3, SLC22A14, SLC22A15, SLC23A2, SLC24A1, SLC24A2, SLC24A4, SLC25A1, SLC25A19, SLC25A22, SLC25A25, SLC25A30, SLC25A32, SLC25A36, SLC25A53, SLC28A3, SLC29A3, SLC2A11, SLC2A12, SLC2A13, SLC30A7, SLC30A9, SLC31A1, SLC33A1, SLC35A1, SLC35B3, SLC35B4, SLC35F1, SLC35G1, SLC37A3, SLC38A11, SLC38A2, SLC38A3, SLC38A6, SLC39A10, SLC39A9, SLC41A2, SLC44A1, SLC44A2, SLC46A3, SLC4A1, SLC4A8, SLC5A3, SLC6A1, SLC6A11, SLC6A13, SLC6A20, SLC71A1, SLC7A11, SLC7A14, SLC7A2, SLC7A6, SLC8A1, SLC8A2, SLC9A8, SLCO3A1, SLCO5A1, SLITRK1, SLITRK5, SLK, SMAD2, SMAD4, SMAD5, SMAP1, SMARCA4, SMARCAD1, SMARCB1, SMARCC1, SMARCD1, SMARCD2, SMC5, SMCHD1, SMG1, SMG7, SMIM14, SMIM2, SMLR1, SMYD4, SNAI2, SNAP25, SNED1, SNN, SNRPN, SNTG1, SNX13, SNX2, SNX25, SNX27, SNX3, SNX33, SOCS1, SOCS3, SOD1, SORL1, SOS1, SOWAHC, SOX10, SOX5, SOX6, SOX9, SP1, SP2, SP3, SP4, SPA17, SPATS2L, SPDYE1, SPEF2, SPEG, SPESP1, SPHK2, SPIDR, SPIN4, SPINDOC, SPIRE1, SPOCK3, SPOPL, SPRED1, SPRED2, SPRN, SPRYD7, SPTBN1, SPTLC1, SPTLC3, SREK1, SRGAP2, SRI, SRL, SRP19, SRPK2, SRRM4, SRSF1, SRSF2, SRSF3, SRSF7, SRSF9, SRXN1, SS18, SSH1, SSX2IP, ST6GALNAC3, STAC, STAG1, STAG2, STAP1, STARD3NL, STARD7, STAU1, STC1, STC2, STK24, STK3, STK39, STMN2, STRADA, STUM, STX12, STX6, STXBP4, STXBP5, SUGCT, SULF1, SUMO2, SURF4, SUSD1, SUSD3, SUSD6, SUZ12, SYBU, SYF2, SYN2, SYN3, SYNCRIP, SYNJ1, SYNJ2, SYT1, SYT13, SYT15, SYT2, SYT7, TAB3, TACR1, TACR3, TAF5, TAFA2, TAGLN2, TAL1, TAL2, TANC2, TANK, TAOK1, TAOK3, TAS1R1, TATDN2, TBC1D10A, TBC1D15, TBC1D31, TBC1D32, TBC1D5, TBC1D9, TBCCD1, TBCK, TBKBP1, TBX18, TBX3, TCAF2, TCAIM, TCEAL8, TCEAL9, TCF12, TCF20, TCF23, TCF4, TCF7L2, TCP11, TCP11X2, TDG, TDP1, TDRD10, TEAD1, TECPR2, TEF, TENM3, TENT2, TENT4A, TENT4B, TENT5C, TENT5D, TERF2, TESK2, TEX10, TEX2, TEX30, TEX35, TEX9, TFE3, TFEC, TGFBR3, TGIF1, TGIF2, TGM3, THAP12, THBS1, THOC2, THRB, THUMPD2, TIA1, TICRR, TIGD6, TIMP3, TIPE2, TJP1, TJP2, TK2, TKT, TLE4, TLK1, TLK2, TM4SF1, TMCC1, TMCC2, TMED5, TMEM100, TMEM106B, TMEM108, TMEM120B, TMEM135, TMEM167A, TMEM178A, TMEM200C, TMEM243, TMEM254, TMEM255A, TMEM259, TMEM266, TMEM35B, TMEM39A, TMEM53, TMEM68, TMIGD3, TMOD2, TMOD3, TMPRSS7, TMSB4X, TMSB4Y, TMT1A, TMTC1, TMTC3, TMX1, TNC, TNFRSF11A, TNFRSF1B, TNIK, TNKS2, TNPO1, TNPO2, TNRC6A, TNRC6B, TNS3, TOMM70, TOX, TOX3, TPD52L3, TPH2, TPM3, TPM4, TPPP, TPTE, TRA2B, TRAF3, TRANK1, TRAPPC14, TRAPPC3, TRDMT1, TRHDE, TRIM2, TRIM26, TRIM31, TRIM33, TRIM42, TRIM55, TRIO, TRMT5, TRMT9B, TRPC5, TRPC7, TRPM3, TRPS1, TSC22D2, TSEN15, TSHR, TSHZ2, TSPAN4, TSPAN9, TSPOAP1, TSPYL4, TTBK2, TTC3, TTC7B, TTPAL, TTR, TUBGCP4, TUBGCP5, TULP4, TWF1, TWIST1, TWSG1, TXN, TYSND1, TYW3, U2SURP, UBA3, UBAP2L, UBC, UBE2D2, UBE2H, UBE2J1, UBE2K, UBE2L6, UBE2QL1, UBE4A, UBN1, UBN2, UBQLN1, UBR1, UBR5, UBR7, UBXN10, UBXN2B, UCP2, UFM1, UFSP2, UHMK1, UHRF2, UNC119B, UNC50, UPF3A, UPRT, USF3, USP12, USP28, USP3, USP33, USP38, USP46, USP54, USP8, UST, UTRN, VAMP2, VAMP4, VASH1, VASP, VAT1, VCAN, VEGFA, VEZF1, VGLL4, VIT, VLDLR, VMP1, VPS11, VPS26A, VPS45, VSIG1, VSIG10, VSTM5, VTI1A, VWA3B, VWA5B1, WAC, WASF2, WASL, WBP1L, WBP2, WBP4, WDR1, WDR44, WDR47, WDR48, WDR6, WDR82, WEE1, WFDC1, WIPF1, WIPF2, WIPI2, WIZ, WNK3, WNT3, WSB1, WT1, WTAP, WWC1, WWTR1, XAF1, XG, XPNPEP3, XPO6, XPOT, YES1, YLPM1, YPEL2, YPEL5, YRDC, YTHDC1, YWHAB, YWHAQ, YWHAZ, YY1, ZBED3, ZBTB10, ZBTB11, ZBTB18, ZBTB21, ZBTB26, ZBTB33, ZBTB34, ZBTB38, ZBTB39, ZBTB4, ZBTB41, ZBTB6, ZBTB8A, ZC2HC1C, ZC3H12C, ZC3H14, ZC3H6, ZC3H7B, ZCCHC3, ZDBF2, ZDHHC14, ZDHHC15, ZDHHC21, ZEB2, ZFC3H1, ZFHX3, ZFHX4, ZFP1, ZFP36L1, ZFP36L2, ZFP91, ZIC4, ZKSCAN2, ZMAT2, ZMAT3, ZMAT4, ZMYND11, ZMYND8, ZNF124, ZNF146, ZNF148, ZNF185, ZNF217, ZNF226, ZNF236, ZNF239, ZNF24, ZNF248, ZNF250, ZNF26, ZNF260, ZNF264, ZNF277, ZNF280C, ZNF280D, ZNF281, ZNF326, ZNF35, ZNF365, ZNF423, ZNF44, ZNF445, ZNF474, ZNF512, ZNF516, ZNF519, ZNF547, ZNF550, ZNF567, ZNF571, ZNF580, ZNF592, ZNF597, ZNF599, ZNF652, ZNF711, ZNF747, ZNF771, ZNF780A, ZNF780B, ZNF789, ZNF8, ZNF800, ZNF827, ZSWIM4, ZXDB, ZZZ3

Column: AGM2-6-35-s006.xlsx-hsa-miR-4642-target_symbol; AGM2-6-35-s006.xlsx-hsa-miR-4642-target_ensembl
Caption: three age groups is in Figure S4 and corresponding targets are included in Table **S7**  Table S7  Click here for additional data file
Genes (241): AAMDC, ABRAXAS2, ADGRL3, ADORA3, AFF4, AGTPBP1, AIFM2, ALKBH8, ALMS1, ANAPC7, ANKS3, ARHGAP26, ARHGEF2, ARMC10, ATCAY, ATF6, ATP13A4, ATP2B4, ATXN3, AUH, BCAT2, BCL11B, BIRC6, BLM, BLTP3A, BRWD3, CABLES2, CADM1, CALHM5, CAMK2D, CCDC149, CCDC50, CCN4, CCND2, CCT3, CD164, CDC37L1, CDC42EP3, CDKN1B, CELF2, CERS6, CLIP4, CMAS, CMTR1, CNOT10, CORO2B, COX7B, CRBN, CREBRF, CTNND2, CXXC4, CYFIP2, CYP51A1, DAAM1, DCTD, DDX5, DMP1, DUSP10, EED, EEF1AKMT2, ENPP2, ETF1, ETNK2, EXT2, FAM167A, FAM199X, FCHO2, FEM1C, FLNA, FLT1, FRMD5, FRMPD4, GABRB2, GATB, GDPD5, GJD2, GKN2, GLRB, GMPS, GNAQ, GPALPP1, GPATCH8, GPR39, GRIK4, HAS2, HES1, HOXD13, IFT80, IQCH, JMJD1C, KCNK2, KCNS2, KCTD20, KDM2B, KDSR, KIAA1549, KICS2, KLHL2, KRT39, KSR2, LATS2, LMOD1, MACIR, MAF, MAGI2, MAP3K1, MAP3K9, MBNL2, MBOAT2, MBP, MEIS1, MFAP3L, MMD2, MYH10, MYO1C, MYOG, NAA16, NAIF1, NAV1, NETO2, NPNT, NRG3, NT5C3A, NT5DC3, NTRK2, NUDT11, NUDT13, NUDT4, OPHN1, PARP11, PARP6, PAX5, PBX2, PCBP2, PCSK5, PCYOX1, PDE7A, PDE8A, PDIA5, PFN2, PGRMC2, PHAF1, PHYHIPL, PI4K2B, PIGX, PKNOX2, PLCL1, PLPP5, POLG, PON3, PPARG, PPP3CA, PPP3CB, PRKAR2B, PRLR, PROSER2, PRTG, PSTPIP2, PTPRK, PTPRN2, RAB3B, RAP2B, RAPGEF4, RBBP5, RBFOX1, RBM15, RBM18, RGMB, RICTOR, RPS6KA5, RRP8, RSBN1, RUBCN, RUFY2, RUVBL1, SBNO1, SCAF8, SCN2A, SEC23IP, SELENOI, SERP1, SESN3, SGMS1, SH3BP5, SKIL, SLAIN2, SLC25A16, SLC25A42, SLC35G1, SLC6A3, SLC7A2, SLITRK6, SMCO3, SMIM13, SOBP, SOS1, SOX5, SPRY3, SRPRB, ST6GAL1, STAR, STXBP5L, SUPT16H, TAOK1, TARBP1, TECTA, TENM1, TGOLN2, THOC2, TIAM1, TMED2, TMED7, TMEM132C, TMEM17, TMEM185A, TMEM260, TSC1, TSGA10, TSHR, TTC28, TTC39A, TUBA1C, TUBGCP4, UBE2K, UBN2, UGCG, USP15, USP6, WASF2, WDR35, XIRP2, XPO1, ZBTB20, ZBTB34, ZBTB35, ZC3HAV1, ZIC3, ZMIZ2, ZNF148, ZNF697, ZNF704

Column: AGM2-6-35-s006.xlsx-hsa-miR-11181-3p-target_symbol; AGM2-6-35-s006.xlsx-hsa-miR-11181-3p-target_ensembl
Caption: three age groups is in Figure S4 and corresponding targets are included in Table **S7**  Table S7  Click here for additional data file
Genes (152): ABCG4, ADAM12, ADGRG5, AHDC1, ANKRD40, ARID1A, ARID2, ASB16, BCAM, C11orf87, C1orf226, C3orf80, C5AR1, CACNG7, CADM4, CCL4, CD164L2, CD34, CHMP1A, CHRDL1, CLSTN1, CNNM4, CNTFR, COL27A1, CORO2B, COXFA4L2, CSF1R, CTDSP1, CXCL12, DBNDD2, DENND1A, DGKD, DLX3, DNM2, DPAGT1, EEIG1, ELK1, EN2, EZH1, FAM78A, FXYD3, G3BP2, GAB2, GALP, GLG1, GPATCH1, GPR107, GRIK3, GSE1, GTPBP1, HDAC5, HEYL, HLA-DQA1, HLA-DQA2, HNF4A, HOXB5, HOXC4, INO80D, ISLR2, ISM2, KAT7, KAZALD1, KCND1, KDM2A, KIRREL1, KIRREL2, KLK12, KLK4, KMO, KPNA3, KPRP, LAMC1, LHFPL4, LHPP, LMLN, LRP4, LRRC8A, LSAMP, LYSMD3, MTCL2, N4BP3, NAV1, NBR1, NFIX, NOVA2, NUTF2, OTP, PAXBP1, PCDHGA12, PDE4A, PDE6D, PDX1, PLA2G3, PLP2, POM121, POU2F2, PRIMA1, PRLR, PSD2, PSMD11, PTK2B, PTPRT, RAB5B, RAD54B, RBM20, RIBC1, RPH3A, RPRD2, RUFY4, SAXO6, SCFD2, SDK1, SDK2, SEC61A2, SEPTIN3, SERP2, SHANK2, SHISA6, SIX3, SKI, SLC18A3, SLC38A7, SLC4A8, SOCS7, SP6, STK40, SYNE3, SYPL2, TANC2, TCF4, TESMIN, TEX2, TLCD3A, TMED10, TMEM26, TMEM265, TNS1, TPCN1, TRIM66, TRIM67, UNC5B, UPK1A, URM1, VAMP2, VPS25, XYLB, YWHAG, ZDHHC9, ZIC3, ZNF436, ZNF444, ZNF710

Column: AGM2-6-35-s002.xlsx-Human_senescence-gene_name
Caption: were experimentally identified to be associated with cancer progression, senescence, aging, and longevity (Table **S8**)  Table S8  Click here for additional data file
Genes (276): AAK1, ABI3, ACLY, ADCK5, AGT, AKR1B1, AKT1, ALOX15B, AR, ARPC1B, ASF1A, ASPH, ATF7IP, ATM, AURKA, AXL, BAG3, BCL6, BHLHE40, BLK, BLVRA, BMI1, BRAF, BRCA1, BRD7, BTG3, CAV1, CAVIN1, CBX7, CBX8, CCN1, CCND1, CDK1, CDK18, CDK2AP1, CDK4, CDK6, CDKN1A, CDKN1B, CDKN1C, CDKN2A, CDKN2AIP, CDKN2B, CEBPB, CENPA, CHEK1, CIP2A, CKB, CPEB1, CSNK1A1, CSNK2A1, CTNNAL1, CXCL1, CXCL8, DDB2, DEK, DGCR8, DHCR24, DHX9, DLX2, DPY30, DUSP16, DUSP3, E2F1, EHF, ENDOG, EPHA3, ERRFI1, ETS1, ETS2, EWSR1, EZH2, FASTK, FBXO31, FOS, FOXM1, FOXO3, FXR1, G6PD, GAPDH, GATA4, GKN1, GLB1, GNG11, GRK6, HDAC1, HDAC4, HEPACAM, HIVEP1, HJURP, HK3, HMGB1, HRAS, HSPA5, HSPB2, ID1, ID4, IFNG, IGFBP1, IGFBP3, IGFBP5, IGFBP6, IL1A, ING1, ING2, IRF3, IRF5, IRF7, ITGB4, ITPK1, ITPKB, ITSN2, KCNJ12, KDM4A, KDM5B, KL, KSR2, LATS1, LEO1, LGALS3, LIMA1, LIMK1, MAD2L1, MAGEA2, MAGOH, MAGOHB, MAP2K1, MAP2K2, MAP2K3, MAP2K6, MAP2K7, MAP3K6, MAP3K7, MAP4K1, MAPK12, MAPK14, MAPKAPK5, MAST1, MATK, MCL1, MCRS1, MDH1, MECP2, MMP9, MOB3A, MORC3, MVK, MXD4, MYC, MYLK, NADK, NANOG, NDRG1, NEK1, NEK4, NEK6, NFE2L2, NINJ1, NOTCH3, NOX4, NR2E1, NTN4, NUAK1, OTX2, P3H1, PAK4, PATZ1, PBRM1, PCGF2, PDCD10, PDIK1L, PDPK1, PDZD2, PEBP1, PEX19, PIAS4, PIK3C2A, PIK3R5, PIM1, PKM, PLA2R1, PML, PMVK, PNPT1, POT1, POU5F1, PPM1B, PPM1D, PRKCD, PRKCH, PRMT6, PROX1, PRPF19, PSMB5, PSMD14, PTTG1, RAD21, RAF1, RB1, RBP2, RBX1, RNASEL, RPS6KA6, RSL1D1, RUNX1, RUVBL2, SELENOH, SENP1, SENP2, SENP7, SERPINE1, SFN, SGK1, SIK1, SIN3B, SIRT1, SIRT6, SIX1, SLC13A3, SLC16A7, SMARCA4, SMARCB1, SMG1, SMURF2, SNAI1, SOCS1, SOD1, SORBS2, SOX2, SOX5, SP1, SPIN1, SPOP, SRC, SREBF1, SRSF1, STAT5B, STK32C, STK40, SUPT5H, SYK, TACC3, TBX2, TERF2, TERT, TFAP4, TFDP1, TGFB1I1, TLR3, TMSB4X, TNFSF13, TNFSF15, TOP1, TP53, TP63, TPR, TRIM28, TRPM8, TXN, TXNIP, TYK2, UBTD1, USP1, VEGFA, VENTX, WNT16, WNT2, WRN, WT1, WWP1, XAF1, YAP1, YPEL3, ZFP36, ZMAT3, ZNF148

Column: AGM2-6-35-s002.xlsx-Human_aging-symbol
Caption: were experimentally identified to be associated with cancer progression, senescence, aging, and longevity (Table **S8**)  Table S8  Click here for additional data file
Genes (306): A2M, ABL1, ADCY5, AGPAT2, AGTR1, AIFM1, AKT1, APEX1, APOC3, APOE, APP, APTX, AR, ARHGAP1, ATF2, ATM, ATP5PO, ATR, BAK1, BAX, BCL2, BDNF, BLM, BMAL1, BMI1, BRCA1, BRCA2, BSCL2, BUB1B, BUB3, C1QA, CACNA1A, CAT, CCN2, CCNA2, CDC42, CDK1, CDK7, CDKN1A, CDKN2A, CDKN2B, CEBPA, CEBPB, CETP, CHEK2, CISD2, CLOCK, CLU, CNR1, COQ7, CREB1, CREBBP, CSNK1E, CTF1, CTNNB1, DBN1, DDIT3, DGAT1, DLL3, E2F1, EEF1A1, EEF1E1, EEF2, EFEMP1, EGF, EGFR, EGR1, EIF5A2, ELN, EMD, EP300, EPOR, EPS8, ERBB2, ERCC1, ERCC2, ERCC3, ERCC4, ERCC5, ERCC6, ERCC8, ESR1, FAS, FEN1, FGF21, FGF23, FGFR1, FLT1, FOS, FOXM1, FOXO1, FOXO3, FOXO4, GCLC, GCLM, GDF11, GH1, GHR, GHRH, GHRHR, GPX1, GPX4, GRB2, GRN, GSK3A, GSK3B, GSR, GSS, GSTA4, GSTP1, GTF2H2, H2AX, HBP1, HDAC1, HDAC2, HDAC3, HELLS, HESX1, HIC1, HIF1A, HMGB1, HMGB2, HOXB7, HOXC4, HRAS, HSF1, HSP90AA1, HSPA1A, HSPA1B, HSPA8, HSPA9, HSPD1, HTRA2, HTT, IFNB1, IGF1, IGF1R, IGF2, IGFBP2, IGFBP3, IKBKB, IL2, IL2RG, IL6, IL7, IL7R, INS, INSR, IRS1, IRS2, JAK2, JUN, JUND, KCNA3, KL, LEP, LEPR, LMNA, LMNB1, LRP2, MAP3K5, MAPK14, MAPK3, MAPK8, MAPK9, MAPT, MAX, MDM2, MED1, MIF, MLH1, MSRA, MT-CO1, MT1E, MTOR, MXD1, MXI1, MYC, NBN, NCOR1, NCOR2, NFE2L1, NFE2L2, NFKB1, NFKB2, NFKBIA, NGF, NGFR, NOG, NR3C1, NRG1, NUDT1, PAPPA, PARP1, PCK1, PCMT1, PCNA, PDGFB, PDGFRA, PDGFRB, PDPK1, PEX5, PIK3CA, PIK3CB, PIK3R1, PIN1, PLAU, PLCG2, PMCH, PML, POLA1, POLB, POLD1, POLG, PON1, POU1F1, PPARA, PPARG, PPARGC1A, PPM1D, PPP1CA, PRDX1, PRKCA, PRKCD, PRKDC, PROP1, PSEN1, PTEN, PTGS2, PTK2, PTK2B, PTPN1, PTPN11, PYCR1, RAD51, RAD52, RAE1, RB1, RECQL4, RELA, RET, RGN, RICTOR, RPA1, S100B, SDHC, SERPINE1, SHC1, SIN3A, SIRT1, SIRT3, SIRT6, SIRT7, SLC13A1, SNCG, SOCS2, SOD1, SOD2, SP1, SPRTN, SQSTM1, SST, SSTR3, STAT3, STAT5A, STAT5B, STK11, STUB1, SUMO1, SUN1, TAF1, TBP, TCF3, TERF1, TERF2, TERT, TFAP2A, TFDP1, TGFB1, TNF, TOP1, TOP2A, TOP2B, TOP3B, TP53, TP53BP1, TP63, TP73, TPP2, TRAP1, TRPV1, TXN, UBB, UBE2I, UCHL1, UCP1, UCP2, UCP3, VCP, VEGFA, WRN, XPA, XRCC5, XRCC6, YWHAZ, ZMPSTE24
